Paper: PMC7677775
Gene lists read by software from the paper's tables and supplementary files (Rummagene). Names were converted to human gene symbols, whatever the organism studied; row order is not kept.

Column: 12916_2020_1806_MOESM4_ESM.xlsx-Sheet1-Table_S2_Differentially_expressed_protein_coding_genes_log2FC_-_1_5_in_ER_primary_breast_and_matched_brain_metastatic_tumours_N_9_patients
Caption: elevation in ADAM22 expression in breast cancer brain metastatic tumours (Fig. 1c, Additional file **4**)  Additional file 4: Table S2. Differentially expressed protein coding genes (log2FC +/− 1.5) in ER+ primary breast and matched brain metastatic tumours (N = 9 patients)
Genes (783): PTGER3, GOLGA8T, CD2, SPANXA1, LILRB2, PTPRN, COL14A1, FAM153A, GULP1, APLP1, LOX, CCDC8, MAP7D2, PACSIN1, GFAP, LAMP3, ANGPTL2, DOK2, RFX4, PHACTR3, IL2RG, TPSB2, MAST1, SRPX, SLAMF6, SYN2, DIRAS2, FCN3, STXBP5L, NME8, TBX5, ADH1A, FCER1A, FBXO2, HCN2, MFAP5, RBFOX1, GRPR, AVPR1A, SLAMF8, SCN9A, SLC17A7, SLC4A4, HOXD8, ADAMTS5, ADAM12, CD1E, SCRG1, RUNX3, SYP, KIAA0319, CPB1, CYP4F11, FBLN2, WNT10A, SERHL2, GABRG3, LRRC15, GAS1, SV2A, MAPK4, LHX2, MYH8, OR10A5, PHLDA2, MYH13, P2RX1, GREM1, SYT4, TNFRSF13B, DNAJC5B, BPIFB2, NRG3, TNFRSF1B, ASPN, ALOX12B, CST1, ZNF521, PKNOX2, ONECUT2, ABCC8, LYZ, SLAMF1, SCN7A, IL15RA, PLIN4, ADCY2, RARRES2, UNC13C, TCN1, FGF10, ZIC4, PTCHD1, LUM, SCN2A, PPFIA4, SHC4, TF, PGA5, TUBB2B, GPD1, SNAP91, PLEK, GRIN2A, CHRNB2, ADORA1, UBD, ALDOC, MMP3, GREB1, SNAI2, FCRL1, CPXM2, DES, OGDHL, SLC38A11, TIMP4, HOXA3, FBLN7, KLK6, SOSTDC1, GYPE, SLC6A17, CHGA, DLGAP3, CRHR1, ITIH2, SLC38A3, COL6A2, ACSBG1, COL10A1, LAMC3, DEPDC7, PCOLCE2, ST6GAL2, TGM5, FAM107A, NEFL, GSDMC, NXPH1, JCHAIN, ADRA2A, CD96, SVEP1, PYHIN1, EVC2, CLEC10A, DPF3, TSHZ2, CLVS2, CD3E, EPHA7, F2RL2, GPM6A, USH1C, SRRM4, GLT8D2, COL1A2, GABRP, HMCN1, VEGFC, TMEM59L, CNIH3, CD48, XG, AP3B2, KCNA3, CPNE9, ACTL6B, THBS2, CD36, CRYM, OLFML2B, ABI3BP, GALNT5, SYN1, JPH4, CCL5, HOXD4, PLAU, UGT8, SH3PXD2B, MMP11, F13A1, FMN2, IGF1, LAMC2, LGI1, MSC, CELF4, CHGB, PI16, CELF3, SLC8A2, GJA5, CFHR1, GPC5, GDF1, B3GAT1, SCGB3A2, NRG1, VAT1L, IRX1, CHRDL1, CCL21, CCR7, MAGEA12, FMO1, INHBA, ATCAY, BACH2, TWIST2, COL8A2, PADI2, NPTX1, EVA1A, GLI2, RUNDC3A, FAM135B, PLA2G2D, NUGGC, UNC13A, MMP1, TSHZ3, LST1, TIGIT, NAP1L2, KRT6A, AOC3, GABRA1, CXCL12, GAP43, CCDC80, IDO1, TCEAL2, HMCN2, TAGAP, FMO2, CLEC17A, IGSF10, LPAR1, SFRP2, XCL2, CTSK, GEM, XK, DPP6, KRT5, FABP4, NPY1R, ABCB1, CCBE1, CCN4, CACNA1I, KIF5A, MMP12, LY9, DNER, TCAP, SCG3, MBP, LAX1, G0S2, NCAM1, ACHE, NWD1, KIF26B, GZMK, PLP1, DPP10, POSTN, CSF2RB, CHI3L1, KNDC1, CHRNA4, ATP1B2, MYH4, RHEX, SERPINF1, LTB, AMBP, ATP8A2, SCN4A, IL32, SLFN12L, PNMA6A, C1R, NTRK3, PNMT, NTNG1, HLA-DQA2, SFRP4, FKBP5, GABRB3, CALN1, ADCY5, SEZ6L, CD27, DGKG, GRIA4, PODN, ADH1B, MAP2, SLC6A14, SLC25A18, NNMT, GDF6, BNC2, MOBP, CAMKV, GRIA1, BRINP1, CTLA4, GAS6, PTGDR, BEX2, ANXA8L1, TNFRSF4, CLIC6, C12orf75, TBX21, LBP, CD300E, NRXN1, TMEM244, TP63, SCML4, CCL11, IL18R1, GPR12, TRAT1, S100A4, CRB2, BEX1, CD6, ADAMTS12, FAM178B, PMP2, ADAM22, SELP, FASLG, TNFSF11, AGT, FBN1, ST8SIA3, RFX8, NCAN, CCR5, NXN, STAC, ART4, NOL4, MT3, SCUBE2, CILP, SPANXB1, PTGDS, KCNJ8, FAIM2, BLK, DSC3, PRKG2, KCNQ2, MUC7, RBFOX3, MOXD1, SPOCK3, ADGRB3, NTRK2, PHYHIPL, IL2RB, KLK4, CCN5, IL33, NEFM, IGFBP2, TCEAL6, FCN1, SNCB, GSC, CYP7B1, BEX5, PPP1R1B, FHOD3, CRB1, LOXHD1, CD8A, VGLL3, GXYLT2, FUT3, KCNC1, ARNT2, MYT1L, DPYSL5, MAP1B, CD3D, P2RY10, SOX2, MMP13, ALDH1L1, MPEG1, PIK3CG, HAS2, STEAP4, SLC7A11, CYP24A1, IGLL5, RET, CLIC5, SCNN1B, ANXA8, HOXB8, CAPN6, GABRA2, CKMT1B, CCR4, HAP1, DNAJC6, MEOX2, FSTL4, EOMES, MOG, C2orf72, KIF5C, FNDC1, IL4I1, SNAP25, IGSF9B, CD1C, DPT, CPA3, C1QL1, COL6A1, HOXA5, CCL14, SAA1, ICOS, TMEM179, NTF3, ZIC2, FGFR4, SLC1A3, EN1, COL15A1, HTRA3, IL33R, SHOX2, MMP14, GPR174, RGS13, NRK, GDPD4, DGKB, PCDH7, BCL11B, KYNU, HLA-DQA1, SLC2A3, CDH18, MYRF, EPYC, CNDP1, PIM1, ADGRG5, SCG2, FCRL5, CYS1, HIF3A, ANKRD1, GFRA1, CTHRC1, DERL3, ISM1, HOXA10, TWIST1, CLDN1, FOXG1, TRIM9, GJB6, FST, TAGLN3, SPTBN4, CA10, HOXA9, ITK, CDH2, PLEKHB1, SLC6A1, DUOXA1, FAH, KCNH2, PIGR, CYGB, MFAP2, BICC1, UNC80, CAMK2N2, SLC1A2, CST2, MLLT11, ABCG2, GZMA, SH2D1A, HOXA7, TRIM29, GABRB1, HOXB6, PPP2R2C, SLAMF7, MAG, NKD2, PDGFRA, KRT6B, GAGE1, ZAP70, ANXA3, ROR2, STEAP1, PDZD4, NPR1, COL6A3, SEMA3D, DIO2, DPP4, FGF7, KRT16, HOXB2, DMRT2, COL12A1, CCDC141, CD3G, KRT6C, ARHGDIG, EMILIN1, PRDM1, MDGA2, AQP4, CR1, FCRL3, HS6ST2, PVALB, LCK, RBP7, ADAMTSL1, PRRX1, CD19, KIF1A, AREG, FCMR, GABBR2, TMEM119, ABCA6, CLMP, TRPM3, THBS4, CNTNAP4, NKG7, CD79B, CPA4, STMN4, UCHL1, HOXD10, SFRP1, ANTXR1, SLCO1A2, PPP2R2B, CD200R1, COL1A1, MEDAG, GRID2, SUCNR1, RIMS2, CYTIP, HLA-DQB2, MS4A1, CLU, DIRAS1, SPON1, TPSD1, CD69, FCAR, UBASH3A, IGFN1, COL3A1, TULP2, RASGRF1, PTPRN2, TRPA1, TNNT2, LRRC4B, AKAP6, NXPH4, PCDH10, KCNJ10, SCGB2A1, HOXA4, CD79A, S100B, CHD5, JPH3, FAM131B, SYT5, DSG3, EDN3, SCGB1D2, NMNAT2, REEP2, KIT, FMO3, FABP7, ARHGAP28, ZIC1, HDC, PRODH, CADM3, LSP1, MEGF6, PLXNC1, HOXB3, GLDN, HOXA11, PI15, MYH1, CCL19, ZFHX4, KIAA1549L, ARSI, NRCAM, WNT2, MARCO, RGR, GPM6B, ST8SIA5, MROH9, SEC14L5, ACTN2, PGAM2, C10orf90, AEBP1, MMP10, ZNF215, CRYAB, SLC19A3, ST18, LPA, IL7R, VGF, CD247, DUOXA2, TNC, ARPP21, SYT16, CTSG, GABRD, PTPRC, TMEM200A, TNNT3, PAX5, KRT14, ALOX15B, HEPACAM, KCND2, POU6F2, PTPRZ1, MMP20, CKMT1A, C5orf46, CACNG4, POU2AF1, HOXA6, COL5A2, VSNL1, APC2, DNAJC22, ATP2B2, ZNF683, KRT17, SH3GL3, CPLX2, CIDEC, MXRA5, MLC1, PCDH9, KANK4, PCSK1N, CSAG1, SALL4, SLC28A3, VCAN, ROR1, MS4A2, COL6A6, GABRA3, PLAC8, XAGE1A, SCN1A, TMEM145, CPNE6, PCDH8, IRF4, CCL13, KRT31, OXT, SLC6A15, AMY2A, NEGR1, USP17L15, COMP, FBN2, PTN, MAP6D1, CAMK2B, HAPLN2, KCNA1, C1S, GBP5, THEMIS, MMP2, ATP1A3, ADAMTS2, ACSL6, PDGFRL, CNN2, MTCL3, HPGD, HAND2, IL6, BCL2A1, XCL1, SYT14, IGSF11, TENM3, ZCCHC12, FOXD1, CD28, ATP1A2, SUGCT, CCR2, TNFRSF9, CRISPLD2, HHATL, RSPO3, ITGA10, SAA2, PRRX2, CPXM1, GPR158, HOXB4, DAO, IRX4, LRRC18, EYA4, FAP, MME, GFI1, GRAP2, COXFA4L2, SLIT3, MYH2, MUC12, ERVV-2, KBTBD12, FFAR3, MUSK, LILRB5, CD8B, HS3ST3A1, IGF2, ADAM33, CD209, GJB2, PODNL1, SOX10, HOXA2, TUBB4A, CXCL9, SULF1, DCC, DACT1, SLC22A3, PTPRR, ELAVL3, TPSAB1

Column: 12916_2020_1806_MOESM4_ESM.xlsx-Sheet1-Unnamed_1
Genes (783): NRCAM, CNIH3, PTPRC, GPC5, LOX, HS6ST2, EN1, SLC6A17, PPP1R1B, AMBP, ACSBG1, COL8A2, PACSIN1, HDC, IL6, MUSK, C5orf46, ASPN, CNDP1, KIT, CRYM, GAGE1, GPM6A, TCEAL2, KRT17, CD79B, CKMT1A, FST, KYNU, ALDH1L1, NCAM1, SPON1, RIMS2, CHGA, TGM5, PRODH, P2RX1, GABRA1, PTPRR, HTRA3, CAMK2N2, KCNH2, SLIT3, PRRX1, NXN, COL10A1, SEPTIN3, DIRAS1, SAA1, CRHR1, FBXO2, MARCO, CA10, GBP5, KBTBD12, AVPR1A, BNC2, MYH13, TMEM179, NRG3, FFAR3, PLEKHB1, HAS2, CYS1, CYP24A1, FABP7, KNDC1, PODN, PRRX2, MPEG1, SEC14L5, GPR158, DNAJC6, CD209, TENM3, IGLL5, SCN4A, KRT6C, MAP2, DACT1, MAG, CCR7, GRID2, CTLA4, FCRL3, GEM, PMP2, CCDC80, NTNG1, KIF5C, C1QL1, CXCL9, HOXA3, ROR2, CST2, LGI1, IRF4, NKG7, DIRAS2, TUBB4A, TNFRSF4, ACTL6B, CD1C, NTF3, HOXA9, F13A1, LAMC3, SLC38A11, UNC13C, STAC, PIGR, CLIC5, MYH1, SNAI2, PNMT, CHI3L1, COL12A1, TPSD1, MME, SCML4, CCDC141, MROH9, XCL1, AKAP6, CDH2, IGSF11, MSC, F2RL2, C2orf72, CD69, ADAMTS2, STMN4, LRRC4B, NEFL, ROR1, KRT6A, SLC25A18, TMEM200A, GZMK, PRDM1, KRT31, DLGAP3, POSTN, PHACTR3, LAMP3, CRYAB, MUC12, PCOLCE2, MMP20, DGKG, SNAP91, CD8A, IL15RA, CELF4, ARPP21, TUBB2B, PAX5, ZIC2, ACSL6, DSG3, GULP1, CYTIP, SFRP2, STEAP1, XK, NCAN, SLC6A1, WNT10A, FAM135B, CILP, FAM153A, PCSK1N, CHRNA4, XCL2, VGF, GLDN, CFHR1, SCN2A, TRIM29, HOXA10, CST1, GABRA2, PADI2, NEFM, SLC6A15, UGT8, NTRK3, AMY2A, ADORA1, ST6GAL2, CRB2, PTPRZ1, HOXA2, CD79A, PI16, SFRP1, JPH4, CPXM1, TWIST2, CCR2, PIM1, MAP1B, PLIN4, CELF3, TMEM119, SYT5, SRRM4, THEMIS, MMP2, XG, ATCAY, NAP1L2, UCHL1, BICC1, KCNJ8, NUGGC, ONECUT2, ADAMTS12, TNFSF11, FNDC1, ATP1A3, MMP3, GJB2, C1S, LAMC2, TRPM3, COL3A1, IL4I1, JPH3, ADRA2A, CD1E, RBFOX1, IGFBP2, SLAMF6, ICOS, HPGD, PCDH7, DERL3, CD300E, MEDAG, RBP7, EVA1A, SLC19A3, COL6A6, COMP, PKNOX2, TP63, APC2, GPR174, GRPR, PLA2G2D, NPTX1, LY9, MLC1, ALOX15B, HOXB8, CPA4, DPP4, IGSF9B, NEGR1, LRRC15, VGLL3, TMEM145, HLA-DQB2, PCDH8, UBASH3A, BACH2, SELP, MYRF, HOXD10, UNC80, HOXA5, ANXA8, SCN9A, SHC4, CALN1, EYA4, MAGEA12, SLC7A11, ADAM12, SPOCK3, PTGDR, TCAP, RASGRF1, HAP1, SLFN12L, COL14A1, HMCN2, FABP4, MEGF6, TAGAP, TBX21, CD96, ADAM33, FBLN7, LYZ, RUNDC3A, SEZ6L, FMO1, LSP1, GRIA4, DPP10, TPSB2, PCDH10, STEAP4, EMILIN1, KIF26B, PPP2R2C, HOXD8, IRX1, FGF7, DES, ST18, NXPH4, PDGFRA, FCN1, P2RY10, PNMA6A, FOXG1, KIAA0319, CD19, ART4, SLC2A3, CD200R1, MXRA5, MAP7D2, TSHZ2, SCUBE2, CPA3, CCN4, GYPE, GRAP2, CTSK, JCHAIN, AGT, MLLT11, CXCL12, UBD, MYH4, KLK4, GPM6B, IL18R1, MFAP5, GDF6, TF, NOL4, EDN3, DPYSL5, ANTXR1, FCER1A, GRIN2A, LTB, GAS1, COXFA4L2, COL5A2, FASLG, ATP2B2, CADM3, INHBA, PHLDA2, MOG, KRT16, GABRB1, GLI2, GJA5, CLU, KIF1A, LHX2, TNNT2, ST8SIA5, KCNA3, CLEC10A, MMP12, ARHGAP28, NRXN1, PTGDS, CLMP, HIF3A, CACNA1I, ITIH2, DNER, NXPH1, PLP1, SPANXA1, BRINP1, HOXB2, MAP6D1, GABRP, DGKB, FMO2, AEBP1, SPTBN4, SCG2, RGR, NKD2, SCRG1, TNNT3, HOXA7, GABRD, RUNX3, ADCY5, LOXHD1, HOXB4, SCGB2A1, GZMA, HCN2, CCR5, SPANXB1, SLAMF8, ADH1A, FGF10, FCMR, FAM131B, CPXM2, PIK3CG, ITGA10, EOMES, ARHGDIG, SCGB3A2, ZAP70, KCNJ10, BEX5, BCL11B, MT3, MOXD1, CNN2, CYP4F11, CPNE6, HOXB6, FAIM2, CAPN6, SUCNR1, NMNAT2, SLC28A3, KIAA1549L, GABRA3, CCL14, FAP, SLC6A14, FOXD1, RFX4, FBN2, FSTL4, SOX10, MEOX2, PTCHD1, GOLGA8T, ZIC4, PLXNC1, SCN1A, CR1, IRX4, DPF3, TPSAB1, DPP6, PTN, ACHE, SLC17A7, ZIC1, FGFR4, FCAR, MYT1L, HS3ST3A1, MOBP, MUC7, LILRB5, TRIM9, ADAMTSL1, CNTNAP4, HHATL, MAPK4, CRB1, MAST1, PGA5, CYGB, MTCL3, CD36, GSC, ANXA8L1, S100B, ABCC8, NNMT, NWD1, BPIFB2, SLCO1A2, BEX1, SLC4A4, C12orf75, HOXD4, SNCB, NPR1, ISM1, CCR4, OXT, CD8B, CSAG1, IGF1, EPHA7, CHGB, DPT, COL6A2, GAS6, LILRB2, CCL21, SCN7A, HOXA6, SYN2, ATP1B2, TRPA1, ADCY2, NRG1, LBP, SYN1, DEPDC7, CD3D, FCRL5, ST8SIA3, KCND2, C1R, KCNQ2, SV2A, ZCCHC12, DUOXA1, G0S2, AQP4, SYP, VAT1L, FCRL1, GSDMC, PI15, PTPRN2, SYT4, TMEM244, GJB6, OGDHL, CCL5, MMP14, FCN3, TSHZ3, LCK, SCNN1B, FAM178B, FMO3, TNFRSF9, IL33R, SYT14, GABBR2, ARNT2, VEGFC, HEPACAM, FHOD3, POU6F2, XAGE1A, WNT2, SOX2, PDGFRL, ABCB1, ALOX12B, CAMK2B, SLC22A3, AP3B2, GFAP, TRAT1, RSPO3, SFRP4, C10orf90, CRISPLD2, CHD5, CPB1, PLEK, SULF1, ADAM22, CLDN1, KRT5, VCAN, CHRNB2, GFRA1, DMRT2, IDO1, IGFN1, COL1A1, KRT6B, GDF1, TIMP4, FAM107A, ADGRB3, GABRG3, TWIST1, CD3G, TIGIT, USP17L15, ADH1B, CHRDL1, CIDEC, NPY1R, LAX1, TNFRSF13B, RBFOX3, RGS13, GABRB3, ACTN2, TMEM59L, PPP2R2B, SLC1A2, KRT14, NTRK2, MMP10, GALNT5, CD28, SLC8A2, AREG, SUGCT, SVEP1, DUOXA2, GREB1, SERPINF1, KIF5A, HOXA11, ANXA3, APLP1, IL32, ATP1A2, MS4A1, SRPX, PODNL1, AOC3, SLAMF1, CLVS2, CSF2RB, MFAP2, SLAMF7, STXBP5L, SYT16, SH2D1A, SCGB1D2, PLAC8, IL2RB, MS4A2, CD48, FKBP5, BLK, ERVV-2, OR10A5, THBS4, ELAVL3, RFX8, COL6A1, FUT3, SAA2, COL6A3, TULP2, CAMKV, SEMA3D, UNC13A, HOXB3, CD2, SCG3, ANKRD1, SLC38A3, IGSF10, SLC1A3, CYP7B1, ZNF521, KCNA1, ABCG2, CTSG, KANK4, TNC, ATP8A2, TNFRSF1B, TCN1, IGF2, CPLX2, ITK, DNAJC22, GDPD4, NME8, PLAU, ADGRG5, CLIC6, IL33, DCC, EPYC, ZFHX4, HLA-DQA2, CDH18, SH3PXD2B, MYH8, B3GAT1, PRKG2, LST1, SH3GL3, MBP, HAND2, ZNF215, PVALB, COL1A2, CD3E, PCDH9, ANGPTL2, PHYHIPL, SALL4, HAPLN2, GRIA1, GREM1, HOXA4, MYH2, PPFIA4, ADAMTS5, KCNC1, CLEC17A, CACNG4, PTPRN, THBS2, CTHRC1, CD247, GPD1, PGAM2, PDZD4, TAGLN3, BCL2A1, FAH, HLA-DQA1, RET, FBN1, IL2RG, MMP11, RARRES2, SHOX2, ZNF683, ALDOC, MDGA2, SOSTDC1, DOK2, CCDC8, PTGER3, DSC3, OLFML2B, LRRC18, GPR12, VSNL1, S100A4, DAO, FMN2, GXYLT2, DNAJC5B, GLT8D2, CCBE1, FBLN2, IL7R, ARSI, RHEX, SNAP25, SERHL2, LPAR1, CCN5, CKMT1B, DIO2, PYHIN1, LPA, KLK6, BEX2, EVC2, CCL19, MMP1, ABI3BP, CCL11, TBX5, LUM, GFI1, NRK, USH1C, HMCN1, CD27, GAP43, ABCA6, MMP13, CD6, CPNE9, COL15A1, CCL13, REEP2, POU2AF1

Column: 12916_2020_1806_MOESM5_ESM.xlsx-Sheet1-Table_S3_ER_subtype_patient_specific_fold-changes_and_expression_gains_in_drug_targetable_matrisome_associated_genes_N_9_patients; 12916_2020_1806_MOESM5_ESM.xlsx-Sheet1-Unnamed_1
Caption: gene expression gains in ER-positive brain metastatic patients (Fig. 1e, Additional files 4 and **5**)  Additional file 5: Table S3. ER+ subtype patient specific fold-changes and expression gains in drug targetable matrisome associated genes (N = 9 patients)
Genes (20): GPC5, NCAN, NTNG1, LGI1, TIMP4, NRG3, HAPLN2, S100B, FCN3, PTN, SPOCK3, LAMC3, C1QL1, ADAM22, AMBP, LPA, AGT, IGFBP2, ITIH2, GDF1

Column: 12916_2020_1806_MOESM3_ESM.xlsx-Sheet1-Unnamed_1
Caption: bone (n = 11 patients), brain (n = 21 patients) and liver (n = **3**)  Additional file 3: Table S1. Differential gene expression (log2FC +/− 1.5 adjusted pval < 0.05) metastases vs primary sets used as input for Gene Ontology Enrichment Testing with matrisomeDB annotation
Genes (977): NRAP, KCNK2, GCKR, PLIN1, EMILIN1, LBP, FXYD1, YBX3, TEX30, LEAP2, CD3D, DIO2, ANPEP, NAT2, ENPP2, POR, AKR1D1, MASP1, SLC27A5, RGS2, EEF1A2, CD8A, SERPINC1, CXXC5, ADCY2, SUPT3H, TUBB4A, ACSM2A, IGFBP2, GEM, ADIPOQ, CECR2, C4A, FOXD1, F9, CLDN2, SLC47A1, AEBP1, CDO1, MT1G, SORCS1, CYBA, KIF5A, ABCB11, TBX18, KIT, HBB, IGFALS, ARVCF, AHNAK2, DLGAP1, FURIN, P4HA3, FAT2, EGR1, TCF21, SLCO1B1, HSPA1B, TDO2, HPX, SALL4, LAX1, KCNQ3, ADAMTS12, F2RL2, MS4A8, TSHZ2, KLHL36, ATG2A, TPSAB1, CPA3, DMP1, UNC80, NMNAT2, SLC9A2, ALDH1L1, PTPRN2, EPHX2, PLXNC1, SLC2A4RG, MED16, FGG, RFX8, TM4SF5, CD2, KRT13, PARP15, RGS4, ADAM22, NDOR1, NXPH1, OGDHL, F13B, FBP1, TRPM3, MALRD1, CXCL12, HCN2, DGAT2, EGR3, POSTN, FOXC2, RGN, BRAT1, RIMS1, TBL3, LUM, HDAC9, ARMC5, SPDEF, MAMDC4, SLC6A13, CLUL1, C8G, HNF1B, CES3, FCRLA, GUK1, SERPINA1, AVPR1A, PRODH2, SLC22A1, HS6ST3, KNG1, AKAP6, OR51I2, IGSF10, CCL5, MAST1, IGFN1, IRF8, MARCO, IGFBP1, ANGPT2, CREB3L3, CD52, FGFR4, CILP, SLCO1B3, FAIM2, RELN, F12, UGT1A6, TST, LMF2, SIGLEC8, COL13A1, C6, SLC22A7, C7, TOP3B, SERPIND1, MFAP5, COL9A2, MAP1S, UGT1A10, UNC13A, ALDH2, CLDN1, VWA1, PDGFRL, HOXA2, CRYAB, ADI1, INF2, ANTXR1, NFKBIB, ARSL, RHOD, HTRA3, GDF1, UGT1A8, RUNX3, ATF5, PLG, ITIH3, ADAM33, PRRX1, HAPLN4, SCAND1, UGT1A9, CD320, IBSP, CPB2, CDH11, CD6, SMOC1, PLA2G12B, COL6A3, ALDOB, MMP2, ZNF598, CCDC9, APOH, HLA-DQA1, CYP26B1, ADAMTS5, GRIA3, IL2RG, AIP, TBCA, COLEC11, CAPS, MFAP4, TNIK, ALPL, MXRA5, PRG4, ADRA1A, DCXR, SPP1, ABI3BP, ANG, TSPYL6, ARHGAP28, SMIM24, GCGR, ARL8A, HPD, SPON1, TLE2, GJB1, PPP1R9A, IL7R, EMP1, CYP4F2, MBP, TFF1, AKAP12, FOS, CDC42BPG, C2orf72, SYT1, PLOD3, RBP4, LAMC3, TPSB2, LILRB5, BMP8B, ZNF467, NOX4, CADM3, ALDH1L2, GPR52, EHD3, PLXDC1, NEU4, PRSS23, MEI1, MTCL3, GCHFR, ADRM1, LIME1, ATP8A2, FTCD, CD3G, PLN, CYP4A22, ANO5, FAP, PLEKHH2, CYP8B1, SPN, SLC38A3, CACNA1A, HMCN1, BNC2, SLC2A3, C8B, VSIG4, CCDC24, LRP3, TXNRD2, ETFB, MS4A2, ATP5F1D, RPLP1, KRT6A, GLDN, TYRP1, NHS, MPEG1, TMEM119, HBA1, DPP7, MRPL55, GABRD, HAL, FIBIN, GRB14, GRIN2A, PARM1, NWD1, SPOCK1, SHMT1, SH3TC1, CYP27A1, GLI2, APOB, CCDC80, NCAM1, GATM, SLC39A5, MS4A1, CTBP1, SLFN12L, ARHGAP20, ATP2B2, ATP1A3, REEP6, CPXM2, MMP9, CERKL, SH3PXD2B, ACSM5, ETNPPL, LST1, MGP, SCN2A, HP, PTCHD1, NRCAM, PKLR, OLFM1, CHTF18, PTGDS, CYP21A2, DLGAP3, GLYAT, CYGB, KIF1A, NFKBIL1, CFHR1, A1CF, ATF3, SYT14, NR1H4, OAS2, OR56B1, PDZD4, BMP2, F2, DPYS, LDHD, CELF2, ADAM12, CCN4, LAMA3, CPN1, RHOT2, CLMP, RXRA, SERPINA6, MLIP, ASS1, BAD, LRP1B, NHERF2, TBX15, PAPPA, STARD9, CYTIP, BICC1, PLEKHB1, MAP3K1, NRG3, SERPINA5, SGSM3, SLC44A5, GNAT1, PCSK5, G6PC1, TELO2, HMG20B, FGL1, SULT2A1, SERPINF1, MPPED1, DGKI, NRK, PCDH7, C4BPB, CCDC141, FAAP100, KRT5, TSC22D4, ACSL1, ATP1A2, MMEL1, NCR3LG1, HOXA10, RFNG, CYP1A1, ROR2, MAP1B, E4F1, HGFAC, HEPACAM, RASSF5, OPLAH, CLU, COLEC10, KANK3, MIF, CLCA2, VTN, ZSCAN18, C8A, APC2, KRT6B, KIF26B, SESN1, THBS2, ZFR2, ITIH4, PTPRZ1, BTBD2, NUBP2, SLC25A47, UGT1A7, KRT14, CD209, CP, CYP4F3, C9, HS3ST3A1, FAT3, GLT8D2, ATP1B2, CTH, CBX2, ORM2, PDZK1, FETUB, PON3, IGF1, SLC7A2, TRPA1, PRR16, HSD17B6, CCDC106, CRYAA, PLP1, ADH1A, ADH6, APLP1, ABCG8, APOE, ZFHX4, NAPRT, ADH4, HAO1, KIAA1549L, RUFY4, RARRES2, NPTX1, PPP6R1, TTPA, CEBPA, LAMA2, OR2B2, MEGF10, CDSN, RGS9, CYP1A2, IDUA, ONECUT1, CHPF, LAMP3, GPRC5C, ADCY5, SATB2, ANK2, PODN, BHLHE41, XDH, PARP10, HJV, MLXIPL, ADGRB3, CCL14, ITK, UGT3A1, FMO3, CYP2B6, MMP11, HSD11B1, DVL1, ABCG2, CTSD, TIMP4, ALB, AGT, LGI4, SAP25, RECQL4, AGRN, BIRC3, S100B, COL15A1, CD96, EBF3, COMP, MT2A, ERCC2, ABCA9, HLA-DQA2, GPAA1, LY75, WDR72, INHBC, PAH, COL14A1, IGLL5, TTN, ITGA10, DPP4, PGLYRP2, SLC7A11, F11, PCSK2, HPR, HMCN2, IL16, RGS1, SLC1A3, RUNX2, IL2RB, VCAN, SHOX2, CXCL10, C4BPA, SULF1, PTH1R, FCMR, EPHA3, APOC3, VGLL3, GAA, KCNT1, KLF15, CCN1, ADRA2A, CPN2, HSPA1A, SPP2, COL18A1, FCRL5, RDH16, FAM174C, GSTA2, GRIK1, SLC28A1, TMT1B, ASGR1, C1QB, PRSS8, TBX2, FAM135B, SLIT2, FOSB, CFHR5, CSF2RB, RASGRF2, UROC1, ZBTB16, SERPINA10, CKB, TRIM29, ATP6V0B, CAPN10, CORO1B, SLC6A1, PRICKLE1, CLIC6, UGT2B7, COL3A1, SLC10A1, ACAN, AMBP, SCG2, LYZ, APOA5, SPOCK2, CD79A, GLI1, DYNC2I2, CPE, KCNJ10, AGPAT2, COL11A2, PRDM1, TRPM8, TAT, POLRMT, CD5L, AOC3, SLAMF6, RANBP3L, CUX2, COL6A2, MEDAG, CBS, TMPRSS4, TFR2, PRAP1, ANGPTL2, SLC9B2, ATP6V1G2, SLC17A4, SLPI, ADH1C, GABRG2, C16orf89, EVI2B, TNK2, LSP1, MYO7A, HBA2, LILRA4, LRRC18, CCDC22, MME, SLAMF7, CMYA5, CYP2C8, NLRP1, INHBA, TMEM200A, CFB, MBL2, ENTPD8, GBP5, LSR, KHK, PAX6, CNIH3, CXCL9, SDS, GRIK2, SEL1L3, TENM3, CYP4A11, PUS1, EXOC3L4, VEGFC, KRT17, PTPRC, CYP2A6, ELFN1, PCDH10, STEAP1, SLC66A2, CALML3, WNT2B, APOC1, DUS1L, NTRK2, SPTBN4, SLC1A2, GRIA4, CHD5, ADAMTSL2, OGFR, SEMA3B, TM4SF4, JCHAIN, CHLSN, RAC3, NTRK3, MOXD1, C3, MYBPC1, MROH6, UPB1, DPM3, C4B, SARDH, ANKAR, CPS1, NDUFB7, ORM1, BHMT2, ALOX15B, CC2D1A, NDP, NDUFS7, TMPRSS6, SERPINF2, LCK, SERPINA11, ITGA2, A1BG, ASGR2, UGT2B10, GJB2, CPXM1, OLFML2B, CLEC4G, PROX1, EXD3, GNLY, SLC2A2, SERPINA3, GABRP, DACT1, ASL, PIPOX, CRISPLD2, FGB, FCN3, P2RY14, TRAPPC5, TBX5, APOA1, YJU2B, PLEK, C2, COL10A1, CCND2, SRPX, PLD3, SORCS2, LLGL2, PPFIA3, ERP29, HRG, CHST7, LILRB2, PIM2, SLC22A3, CROCC, C16orf95, SLC30A10, COL4A1, SYN1, CD48, ITGA4, ABCB4, HAMP, LRRC15, CRP, APCS, PTN, TF, ANGPTL3, DAO, ACP5, PRAME, LDLRAD3, MCF2L, NR1I2, SPARCL1, PARD6A, AKT3, LAMA5, GXYLT2, FKBP8, PKHD1, AOX1, AGXT, PLAU, MTTP, TRIM9, TMEM134, PPP1R26, CYP2C18, DOC2A, SELP, SLC4A4, CRAT, OR52B6, CKMT1A, GPX1, COL8A2, APOA2, CACTIN, MUCL1, GPT2, MEX3D, BAAT, IRF7, CCL22, COL6A6, CYP2C19, SCRG1, TUBB2B, CD69, HAO2, CACNA1B, MUC3A, GRM1, IFI44L, LILRA2, UGT1A1, ST18, ARHGEF10L, NR5A1, COMT, TNC, PNKP, MAT1A, PLIN5, THBS4, CHRNA4, SERPINB5, MYC, VNN1, PCK1, PAFAH1B3, PIAS4, CFI, TRIM22, HSD17B13, GAS1, FN3K, LRP4, ANKS4B, IL32, GSTA1, CHRDL1, KIF26A, MFSD2A, CCN2, BBLN, CHL1, CXCL14, COL4A2, SLC13A5, DUSP5, MMP17, ACSM2B, CRB2, SLCO5A1, PROSER2, ADH1B, ABCC8, HSD17B2, CD28, GC, LYNX1, LRG1, PCDH9, SFRP2, VCAM1, KIF5C, PI15, CADPS, NOC2L, FGA, CD247, ITIH1, F10, LIPC, CAPN15, ADAMTS7, TSSC4, UQCC4, VIT, PPP1R1B, SAA4, RASSF7, IRF4, HPN, CES1, INHBE, TMC6, CHI3L1, F13A1, ACTN2, HNF4A, ALDH1A1, SLC22A25, GLDC, C12orf75, ECHS1, APOC2, TCF4, E2F1, CHRD, AFM, CYP2E1, EMB, POU2AF1, SLC6A12, CYP2C9, CYP3A4, TESPA1, DOK2, GPM6A, C5, DOC2B, TP63, THOP1, RABEP2, ISM1, TACC3, CHIT1, TTR, FABP1, SFRP4, CD3E, SYP, UGT2B15, ALKBH7, EHHADH, PRR19, LAMA1, KLK4, IRAG1, MBD3, SLIT3, SERPINA4, GREM1, UGT1A4, IKZF1, UHRF1, FCN2, TFF3, PCDHB15, COL12A1, CTSK, SBSPON, ARHGEF16, ZGPAT, TSHZ3, PGM1, PITPNM1, SLC38A5, BHMT, SERPINA7, LECT2, FBXO43, AHSG, CAV1, MYOM1, KLHL10, SCRIB, PC, EPPK1, MYH4, ASPN, HABP2, HELZ2, PDGFRA, PIDD1, DPYSL3, TNS4, ZNF521, CD36, FNDC1, EHD2, OR5P2, KRT16, UGT2B4, FHOD3, IL4I1, APOC4, FLRT2, ARG1, AQP9, GDA, ABCG5, MUC12, MAPK10, CLDN11, SMIM22, ANKRD33B, TLCD4, ARHGEF6, ITIH2, STC2, JPH3, CD44, ADGRL3, LPA, CTLA4

Column: 12916_2020_1806_MOESM3_ESM.xlsx-Sheet1-Unnamed_2
Genes (982): LYZ, PLG, UGT1A1, TENM3, MYH4, AOC3, SLCO1B3, C16orf89, SLCO5A1, SYN1, ARHGEF16, A1BG, FLRT2, C4B, MAT1A, FKBP8, AGRN, PLEK, INHBE, MTTP, GPM6A, PDZK1, LAMA5, REEP6, NRG3, F2RL2, TIMP4, TSPYL6, MEX3D, SLC22A3, MEGF10, MLXIPL, ARVCF, MTCL3, SLC66A2, SELP, NCR3LG1, CDSN, FOXD1, ST18, MASP1, C7, PAFAH1B3, CLCA2, SRPX, SLC38A3, TFF3, ABCG5, SLC13A5, KLHL36, SERPINA7, TM4SF5, UGT1A6, MIF, GRB14, RECQL4, CHIT1, TSSC4, HSD17B2, HBA2, C8G, UGT1A5, MBL2, SULF1, CD320, SYT1, SLC9B2, IRF8, HBA1, SFRP2, H3C3, ALOX15B, HJV, DUS1L, ACSM2B, IRF7, HPR, EGR3, MUC3A, GLI1, SLAMF7, IGLL5, BICC1, SCAND1, GLDN, IRAG1, CBX2, FOSB, GAA, CPN1, IL32, ANGPT2, TRPM8, DPYS, DVL1, FBP1, ARHGAP20, CD69, KRT16, NDUFB7, CAPN15, APOC2, FIBIN, KNG1, HGFAC, KLK4, ADRM1, LEAP2, TRAPPC5, TSC22D4, GNLY, TACC3, CSF2RB, NXPH1, PTH1R, MMP11, ACAN, LAMA1, TRPA1, ARMC5, SIGLEC8, MAPK10, ACSM5, SLIT3, NR1H4, ARHGEF6, APCS, COL10A1, TTN, PTCHD1, CTH, LIME1, CCL5, SCRG1, CLDN11, ABCB11, MALRD1, ITIH3, ECHS1, CRP, KLRC4-KLRK1, LSP1, CAPN10, LILRB2, ALDOB, CCL14, HABP2, CILP, LRRC15, COL3A1, UGT2B10, STEAP1, IGFBP1, SCG2, GABRG2, ATP8A2, PAH, CHTF18, LDHD, PLEKHH2, DPYSL3, HAMP, OR2B2, JPH3, MMP9, CXCL12, LY75, TOP3B, EPHX2, TNIK, CD2, ATF3, TLCD4, UGT1A3, FNDC1, NHS, PLEKHB1, FN3K, MAP3K1, RFNG, SCN2A, CYBA, SULT2A1, YBX3, PIPOX, SLC9A2, HEPACAM, TRPM3, GCGR, MGP, ANTXR1, SPARCL1, LMF2, ATF5, SLC39A5, PIDD1, TBCA, TBX15, IL16, MARCO, GPRC5C, CCDC106, CADPS, ADAMTS7, SLC1A2, CYP2A6, ITIH4, KRT14, MYOM1, PLN, COL12A1, FTCD, ALDH2, PDGFRL, MBD3, ACSL1, RGN, MS4A8, CHD5, PDGFRA, ITIH2, TFF1, TXNRD2, COL9A2, DPM3, SLC44A5, CCDC141, ORM2, ZBTB16, SLC1A3, SLC2A2, EEF1A2, CCN1, APOA2, PLAU, DACT1, ADCY2, AKAP12, VGLL3, TRIM22, CBS, POR, FGFR4, PGM1, TBL3, OGDHL, AKR1D1, KIAA1549L, NOC2L, PIAS4, CD6, ADAMTS12, OLFML2B, CACNA1B, SBSPON, P4HA3, AFM, SERPINC1, ANG, PDZD4, PCSK5, CCN4, PRODH2, CTLA4, CES1, CD3E, CHPF, PCDH9, TMEM200A, ZNF598, HLA-DQA2, ABCC8, ADAM33, CPE, HTRA3, DPP7, CHI3L1, TBX18, ABCG2, DUSP5, CYP4A11, TBX2, VIT, SERPINF1, TUBB2B, PLP1, PARM1, IFI44L, POU2AF1, SLFN12L, PRAP1, RUNX2, KCNJ10, ALKBH7, PLIN5, ITIH1, PLA2G12B, INHBC, APOB, HPX, PROSER2, LST1, UGT2B4, CDC42BPG, UPB1, CRB2, CYP1A2, DGAT2, ZFHX4, LRP1B, IL7R, CKMT1A, ITGA2, COL8A2, MCF2L, UGT1A4, KIF1A, GSTA2, CC2D1A, COLEC10, C8B, SPP1, BAD, POLRMT, ADRA1A, TCF4, KIT, PRG4, IL2RB, C12orf75, F10, IGSF10, PRR19, SLC38A5, ATP1A2, FGA, TST, ENTPD8, C4A, XDH, CCN2, CES3, C3, SAA4, PAPPA, ITGA4, IGFN1, DOC2B, HP, SERPINA11, SMIM24, ETNPPL, AMBP, ETFB, ZNF521, HOXA10, CYP2B6, MFSD2A, TTR, CD79A, PGLYRP2, SPOCK2, TMPRSS6, SCRIB, PRSS8, EPPK1, MAP1S, ABCG8, EXOC3L4, CALML3, CERKL, BTBD2, PCK1, FAT2, IKZF1, GCHFR, NUBP2, PCSK2, SERPIND1, DLGAP1, TPSAB1, SPN, IL2RG, MS4A1, CYP2C19, TMEM134, FURIN, NR1I2, TMPRSS4, FHOD3, KCNK2, SERPINA1, ANGPTL3, ONECUT1, LAMC3, RDH16, C16orf95, PNKP, ADRA2A, ACSM2A, GATM, OAS2, VCAN, SEMA3B, ASPN, STARD9, RXRA, CHST7, GEM, ZGPAT, BHMT, ABCB4, CKB, RAC3, CREB3L3, MPEG1, MMP17, CFB, PTGDS, SERPINA6, CECR2, TFR2, GPR52, NRAP, SHMT1, INHBA, SH3TC1, LAMP3, LGI4, NLRP1, GBP5, CLIC6, CD247, TSHZ2, HMG20B, CLUL1, TBX5, KCNT1, ANKS4B, NTRK3, SHOX2, CFI, MFAP4, EVI2B, MROH6, OR51I2, CYP4F2, TEX30, SESN1, LLGL2, ADGRL3, COLEC11, CFHR1, CPN2, PKLR, ORAI1, LECT2, PCDH10, F13B, HELZ2, GC, RGS9, ASGR2, APOE, CXCL14, MEI1, ZSCAN18, SFRP4, DLGAP3, MEDAG, S100B, PITPNM1, SEL1L3, SPOCK1, COL13A1, KIF5C, PRDM1, OR5P2, SLC30A10, FAAP100, HSD17B6, AHNAK2, LRP4, SLC6A1, SERPINA10, CNIH3, LILRA4, C4BPA, ATP5F1D, CDO1, EPHA3, CYP26B1, ALPL, C2orf72, MXRA5, LRP3, TCF21, IGF1, ADGRB3, CUX2, UHRF1, RPLP1, MMP2, COL14A1, PRICKLE1, CXCL9, ZNF467, AKAP6, HMCN1, UGT1A8, IDUA, CHRNA4, F13A1, HDAC9, GRIK2, ADAM12, PTN, CRISPLD2, CMYA5, TAT, KANK3, TNC, TF, HAL, SLCO1B1, RASGRF2, BNC2, LAMA3, RASSF5, GNAT1, SLC6A12, G6PC1, DYNC2I2, GAS1, EHD3, PARD6A, ATG2A, TMEM119, ALDH1L1, TRIM9, ADAMTSL2, TNS4, SGSM3, ALDH1L2, CD44, CACNA1A, ATP2B2, ITGA10, RUFY4, GJB1, SATB2, GPT2, ADAMTS5, SERPINA4, PLXNC1, GABRP, HRG, SLC6A13, CCL22, KCNQ3, SLC28A1, DAO, CACTIN, PLOD3, CP, FOXC2, BMP2, RUNX3, AHSG, COL4A1, MPPED1, CYP4F3, CLU, SLC7A2, IBSP, UNC13A, HNF1B, SLC22A7, COL6A6, MME, CD36, WNT2B, UGT1A7, COL11A2, UQCC4, HSPA1A, CD3D, ACTN2, SPON1, CELF2, CRYAB, CYP21A2, PTPRZ1, TUBB4A, THBS4, LRG1, EHHADH, C6, PPP6R1, RHOD, CPXM1, VWA1, PODN, CYP27A1, ATP6V0B, C2, SLC22A25, CYTIP, HPN, AGXT, HNF4A, ISM1, SLAMF6, VCAM1, NWD1, YJU2B, CCDC22, SLC27A5, BHMT2, SPDEF, HS6ST3, EBF3, SERPINA3, THBS2, FABP1, CXXC5, TSHZ3, FGL1, BRAT1, SERPINF2, LUM, CTSK, HSD17B13, COL15A1, NRCAM, TMC6, SMIM22, F11, TMT1B, TLE2, VSIG4, KRT6B, ADH1C, ADAM22, HOXA2, CD48, ADI1, ANK2, GPX1, COL6A3, ERCC2, UGT2B15, ERP29, APC2, ADH6, CAV1, FCN3, SPP2, ADH1A, MAMDC4, NFKBIL1, KIF5A, CD28, IRF4, RABEP2, UGT3A1, NDP, SERPINB5, VEGFC, LIPC, CYP2E1, ATP1B2, SLC22A1, THOP1, MFAP5, EGR1, ZFR2, PUS1, IL4I1, FCMR, NRK, FAIM2, NTRK2, FGB, KHK, GRIA3, MAP1B, MYC, DIO2, CXCL10, CYP2C9, ARHGEF10L, E4F1, CHRD, LILRB5, CPA3, PON3, ENPP2, FMO3, FGG, APOA5, CCND2, SPTBN4, C8A, ALB, BAAT, LCK, CLMP, IGFBP2, WDR72, RGS2, GJB2, GCKR, LAX1, GPAA1, ARSL, CYP4A22, PLD3, ABI3BP, OR56B1, ANO5, AEBP1, NMNAT2, COMT, ATP1A3, ACP5, LPA, TESPA1, ASGR1, SLC2A3, ADH4, ASS1, F2, ORM1, CADM3, UGT2B7, SLC47A1, CHRDL1, CRYAA, TRIM29, GLI2, MRPL55, FCN2, SAP25, HS3ST3A1, LRRC18, AQP9, MYBPC1, KIF26B, JCHAIN, PLIN1, KIF26A, MS4A2, P2RY14, GSTA1, BHLHE41, RBP4, NFKBIB, TPSB2, CTSD, CPXM2, OR52B6, CYP3A4, ANKAR, CPS1, NPTX1, ABCA9, LDLRAD3, NAT2, UGT1A10, PRSS23, COMP, COL18A1, EMP1, NR5A1, HLA-DQA1, AGT, PRAME, ARHGAP28, KLHL10, PRR16, UROC1, STC2, AKT3, BIRC3, SLIT2, BMP8B, FCRLA, CD8A, AIP, F9, OGFR, ANPEP, GRIN2A, FXYD1, LAMA2, FOS, PKHD1, PTPRC, SH3PXD2B, PCDHB15, MT1G, SERPINA5, HAO1, GLYAT, PARP10, GRIA4, SYT14, RARRES2, AVPR1A, ADCY5, CTBP1, RFX8, ASL, E2F1, ADIPOQ, CLDN1, PC, ANKRD33B, GLT8D2, CRAT, CD5L, GDF1, SLPI, OLFM1, MMEL1, SMOC1, GRM1, EXD3, CEBPA, KRT17, AGPAT2, MYO7A, TELO2, RGS1, GDA, SLC2A4RG, EMB, CHL1, DPP4, TP63, CFHR5, EMILIN1, CYP2C8, DOK2, MLIP, MAST1, KLF15, APOC3, UNC80, PIM2, PLXDC1, VNN1, RGS4, SLC7A11, NDOR1, KRT5, ARL8A, MT2A, RANBP3L, MOXD1, RELN, PAX6, DMP1, PI15, SARDH, NAPRT, NOX4, HMCN2, FETUB, SYP, ATP6V1G2, ARG1, EHD2, LSR, GABRD, CD52, TNK2, GXYLT2, COL6A2, CORO1B, SDS, ITK, CHLSN, APLP1, INF2, AOX1, CDH11, CLEC4G, CCDC9, MBP, RASSF7, GLDC, CYP2C18, RHOT2, DGKI, NDUFS7, FAM174C, COL4A2, FAP, OPLAH, ADH1B, HPD, PARP15, HSD11B1, MUC12, POSTN, KRT13, LYNX1, HAO2, DOC2A, ALDH1A1, SLC4A4, CD96, C5, PRRX1, C4BPB, PPP1R9A, FCRL5, CCDC24, NEU4, LILRA2, PTPRN2, HBB, GRIK1, CYP8B1, TTPA, KRT6A, CCDC80, C9, SLC17A4, TM4SF4, TYRP1, BBLN, RIMS1, NHERF2, C1QB, ROR2, ANGPTL2, HSPA1B, MUCL1, SORCS2, CAPS, FAM135B, TDO2, PROX1, LBP, APOA1, CPB2, PPP1R26, CD209, UGT1A9, PCDH7, APOC4, FAT3, PPP1R1B, HAPLN4, A1CF, DCXR, CYP1A1, FBXO43, F12, SUPT3H, APOH, NCAM1, APOC1, SLC10A1, CYGB, GUK1, GREM1, IGFALS, HCN2, SALL4, CD3G, MED16, PPFIA3, SORCS1, SLC25A47, CROCC, CLDN2, ELFN1, VTN
